Paper: PMC11535471
Source: Rummagene, which extracts columns of genes from supplementary tables. Genes are given as human symbols even where the study used another organism, and not in the table's order.

Column: 41598_2024_77856_MOESM1_ESM.xlsx-Boolean_Ergodic-BASIN
Genes (13): BAD, BAX, CASP3, CASP9, CDK4, CDKN2A, EGFR, MDM2, NFIA, NFKB1, PTEN, TP53, XIAP
